Paper: PMC9742504
Gene lists read by software from the paper's tables and supplementary files (Rummagene). Names were converted to human gene symbols, whatever the organism studied; row order is not kept.

Column: sj-xlsx-3-tam-10.1177_17588359221138388.xlsx-Sheet1-Unnamed_1
Caption: sj-xlsx-3-tam-10.1177_17588359221138388 – Supplemental material for Genetic landscape of colorectal cancer patients manifesting tumor shrinkage during SARS-Cov-2 infection  Click here for additional data file
Genes (77): AGAP2, AKT3, ALK, AR, ARID5B, ATRX, AXIN1, BRAF, BRCA1, BRCA2, CCND1, CCND3, CCNE1, CCNP, CDK6, CHEK1, CHEK2, DNMT3B, EGFR, ERBB3, ERCC2, ESR1, ETV1, ETV6, FAT1, FGF1, FGF10, FGF14, FGF19, FGF23, FGF3, FGF4, FGF5, FGF6, FGF7, FGF8, FGF9, FGFR1, FGFR2, FGFR3, FGFR4, FOXA1, GNAS, IRS1, KIF5B, KIT, KRAS, LAMP1, MAP3K14, MDM2, MDM4, MET, MYC, MYCN, NRAS, NUTM1, PAX3, PDGFRA, PDGFRB, PGAP3, PIK3CA, PIK3CB, PLK2, PPARG, PPP1R13L, PRKDC, PTEN, PTPRS, RAF1, RET, RICTOR, RPS6KB1, SPEN, STK40, TCOF1, TFRC, TP53

Column: sj-xlsx-1-tam-10.1177_17588359221138388.xlsx-Sheet1-Unnamed_1
Caption: sj-xlsx-1-tam-10.1177_17588359221138388 – Supplemental material for Genetic landscape of colorectal cancer patients manifesting tumor shrinkage during SARS-Cov-2 infection  Click here for additional data file
Genes (77): AGAP2, ALK, APC, ASXL2, ATM, BARD1, BRAF, BRCA1, BRCA2, CCND1, CCND3, CCNE1, CCNP, CDK4, CDK6, CHEK1, CHEK2, CSNK1A1, E2F3, EGFR, EPHA5, EPHA7, ERBB3, ERCC2, ESR1, ETV1, ETV6, FANCF, FGF1, FGF14, FGF19, FGF2, FGF23, FGF3, FGF4, FGF7, FGF8, FGF9, FGFR1, FGFR2, FGFR3, FGFR4, FOXA1, GREM1, IRS1, JAK2, KIT, KRAS, LAMP1, MAP3K13, MDM2, MDM4, MET, MYC, NRAS, NTRK3, NUDT6, NUTM1, PAX7, PAX8, PDGFRA, PDGFRB, PGAP3, PIK3CA, PIK3CB, PNRC1, PPARG, PPP1R13L, PREX2, PTEN, RAF1, RET, RICTOR, RPS6KB1, TFRC, TMPRSS2, TP53

Column: sj-xlsx-2-tam-10.1177_17588359221138388.xlsx-Sheet1-Unnamed_1
Caption: sj-xlsx-2-tam-10.1177_17588359221138388 – Supplemental material for Genetic landscape of colorectal cancer patients manifesting tumor shrinkage during SARS-Cov-2 infection  Click here for additional data file
Genes (95): AGAP2, AKT3, ALK, APC, AR, ATM, BARD1, BCR, BRAF, BRCA1, BRCA2, CCND1, CCND3, CCNE1, CCNP, CDK6, CENPA, CHEK1, CHEK2, EGFR, ERBB3, ERCC2, ERCC5, ESR1, ETV1, ETV6, FGF1, FGF10, FGF14, FGF19, FGF2, FGF23, FGF3, FGF4, FGF5, FGF6, FGF7, FGF8, FGF9, FGFR1, FGFR2, FGFR3, FGFR4, FLT4, IDH1, IDH2, IRS1, JAK2, JAK3, KIT, KRAS, LAMP1, LRP1B, MAP2K1, MAP3K13, MDM2, MDM4, MET, MST1, MYC, MYCN, NAB2, NCOA3, NOTCH3, NOTCH4, NRAS, NRG1, NUTM1, PAX7, PAX8, PDGFRA, PDGFRB, PGAP3, PIK3CA, PIK3CB, PPARG, PPP1R13L, PREX2, PRKCI, PTEN, RAF1, RASA1, RBFOX3, RET, RICTOR, ROS1, RPS6KB1, SDHB, SMO, SPTA1, TFRC, TMPRSS2, TP53, ZBTB7A, ZFHX3
